Paper: PMC2699156
Gene lists read by software from the paper's tables and supplementary files (Rummagene). Names were converted to human gene symbols, whatever the organism studied; row order is not kept.

Column: JCB_200809028.nxml--Cytokines_growth_factors
Genes (7): CCL1 CSF2 FGF7 IL10 IL6 PIGF VEGFA
